Paper: PMC9886283 (part 67 of 238)
Gene lists read by software from the paper's tables and supplementary files (Rummagene). Names were converted to human gene symbols, whatever the organism studied; row order is not kept.

Column: Table1.XLSX-target_module_up_symbol-Unnamed_245
Caption: Click here for additional data file
Genes (2182): A2M AAK1 AARS1 AARSD1 AASS AATF ABCA1 ABCA7 ABCC5 ABCC8 ABCC9 ABCE1 ABCF3 ABCG2 ABHD4 ABHD6 ACAA1 ACAN ACAT2 ACBD3 ACKR4 ACLY ACO2 ACOT11 ACOT13 ACSF2 ACSL1 ACSS3 ACTN3 ACTR1A ACTR3B ACTR5 ACTR6 ADAM10 ADAMTS9 ADAMTSL2 ADARB2 ADAT1 ADCY9 ADGRE5 ADGRL3 ADH1A ADH1B ADO ADPGK ADRB2 ADSS2 ADTRP AFF4 AFG2B AGAP1 AGL AGPS AGR2 AHI1 AIDA AIF1 AIRIM AK2 AKAP1 AKAP17A AKAP7 AKAP8L AKIRIN1 AKR7A2 AKR7A3 ALDH1L1 ALDOC ALG12 ALG5 ALOXE3 ALPK1 ALPK3 AMD1 AMDHD2 ANAPC10 ANAPC13 ANAPC2 ANAPC5 ANGEL1 ANGPTL2 ANKFY1 ANKH ANKRA2 ANKRD10 ANKRD12 ANKRD28 ANKRD46 ANKRD6 ANO10 ANP32A ANP32B ANXA3 ANXA5 ANXA6 ANXA7 AOAH AOC2 AP1G1 AP5Z1 APBA2 APC APOBEC3C APOBR APPL2 AQR AR ARC ARFIP2 ARGLU1 ARHGAP1 ARHGDIG ARHGEF10 ARHGEF11 ARHGEF2 ARHGEF3 ARHGEF7 ARHGEF9 ARID5B ARK2N ARL15 ARL4C ARL6IP1 ARL6IP5 ARL8B ARMC1 ARMC8 ARPC1A ARPC4 ARPC5 ARPC5L ARSB ASAP2 ASB8 ASCC3 ASF1B ASIC1 ASIC2 ASIC3 ASNS ASPN ATAD2 ATF1 ATF3 ATG13 ATG2B ATG4A ATG7 ATIC ATP1A1 ATP1A3 ATP1B1 ATP2B2 ATP2B4 ATP5F1B ATP5F1C ATP5IF1 ATP5MC1 ATP5MC3 ATP5PO ATP6AP1 ATP6V0E1 ATP6V1D ATP6V1G1 ATP8A1 ATP8A2 ATP9A ATPAF2 ATRNL1 AURKA AVPR1A B3GAT3 B3GNT2 B4GALNT1 B4GALT1 B4GAT1 BAD BAG3 BAG6 BAMBI BAZ1A BAZ1B BBS9 BCAP29 BCAR3 BCL2L11 BCL2L13 BCL2L14 BCL6 BCL7B BECN1 BIN1 BIRC5 BLCAP BLMH BLNK BLTP2 BMP4 BMP5 BMPR1A BMPR2 BNC1 BNIP3 BNIP3L BORCS6 BRAF BRD1 BRD8 BRF2 BRIP1 BSN BST1 BTBD1 BTBD2 BUB1 BUB1B BUB3 BUD31 BZW1 BZW2 C11orf24 C11orf68 C12orf43 C1GALT1C1 C1QB C1R C1RL C1orf115 C1orf116 C2CD2 C2CD2L C2CD3 C3orf18 C5 C5orf22 C8orf33 CA4 CA5B CA8 CAB39 CAB39L CACNA1C CACNA1G CACNA1I CACNA2D2 CACNG2 CACNG3 CADM1 CALCOCO1 CALCOCO2 CALM3 CALML3 CALU CALY CAMK1D CAMK1G CAPN15 CAPNS1 CAPZB CARD14 CARD9 CARS1 CASC3 CASD1 CASK CASP1 CASP10 CASP2 CASP5 CASP6 CASP9 CAT CAVIN1 CBFB CBLB CBLL1 CBS CBX3 CBX7 CBY1 CCDC51 CCDC85B CCDC91 CCIN CCL11 CCL18 CCL2 CCN5 CCNA1 CCNA2 CCND1 CCNF CCP110 CCPG1 CCR2 CCRL2 CCT4 CD160 CD1E CD22 CD28 CD2BP2 CD55 CD59 CD7 CD81 CD83 CD86 CD99 CDADC1 CDC14A CDC37 CDC7 CDCA3 CDCA4 CDCP1 CDH1 CDH11 CDH3 CDIP1 CDK1 CDK14 CDK19 CDK2 CDK20 CDK6 CDK7 CDKL2 CDKN1A CDKN3 CDS2 CEBPD CEBPG CEBPZ CELF2 CELF3 CELSR3 CENPF CENPN CEP170 CEP55 CEP68 CEP70 CERK CERS2 CES1 CFAP44 CFLAR CHD1L CHD4 CHEK2 CHI3L1 CHIC2 CHKB CHMP4A CHMP6 CHMP7 CHN1 CHP1 CHPF CHPT1 CHRDL1 CHST15 CHUK CIAO3 CIB1 CILK1 CINP CIRBP CISD1 CITED1 CKAP5 CKMT2 CKS2 CLASP2 CLCN2 CLCN6 CLDN5 CLDN8 CLEC3B CLIC1 CLIC5 CLIP3 CLK4 CLN3 CLN5 CLN6 CLSTN1 CLTCL1 CNGA1 CNN2 CNNM2 CNNM4 CNOT4 CNOT7 CNOT9 CNP CNPY3 CNR2 CNTLN COA1 COA3 COASY COBL COL8A2 COL9A2 COLQ COMMD4 COPB2 COPS2 COPS3 COPS7B COPZ1 COQ10B COQ3 COQ7 COX4I1 COX5A COX6B1 COX6C CP CPSF6 CPT2 CPVL CRB1 CRCP CRCT1 CRELD1 CREM CRIP1 CRIP2 CRISP3 CRK CRTAP CRYBG2 CRYL1 CRYZ CRYZL1 CSE1L CSF3 CSGALNACT1 CSNK1G1 CSNK2A2 CSRNP2 CSTA CTC1 CTDP1 CTNND2 CTSD CTSO CUEDC2 CUL7 CUL9 CUX2 CXCL1 CXCL12 CXCL5 CXCR4 CYB561 CYBA CYBRD1 CYP19A1 CYP2D6 CYP51A1 DAG1 DAGLA DAPP1 DARS1 DAXX DAZAP2 DBF4 DBI DBR1 DCAF11 DCAF16 DCAF17 DCAF4 DCLRE1A DCLRE1C DCN DCPS DCTD DCTN3 DCTN6 DCXR DDB1 DDB2 DDIT3 DDX11 DDX39A DDX42 DDX46 DDX54 DECR1 DELE1 DENND2A DENND6B DENR DEPDC5 DESI2 DFFB DGKA DGKG DGKI DGLUCY DHDDS DIS3 DKC1 DLG2 DLGAP4 DLGAP5 DLL3 DMAC2 DMAC2L DMTF1 DNAAF1 DNAJA1 DNAJB2 DNAJB4 DNAJB9 DNAJC10 DNAJC11 DNAJC15 DNAJC17 DNAJC28 DNAJC6 DNAJC9 DNASE1L1 DNASE2 DNM1 DNM3 DNMT1 DNTTIP2 DOC2A DOLK DPP4 DPY19L1 DRICH1 DSC2 DSCC1 DSG2 DSN1 DTNB DTX2 DUS4L DUSP11 DUSP26 DUSP6 DVL3 DYNC1LI2 DYNC2I1 DYNLT1 DYRK1A DYRK1B DYRK3 DZIP1 DZIP3 E2F2 E2F5 ECH1 ECI2 EDEM1 EDEM2 EDNRA EFNA1 EGF EGFL6 EGFR EGR1 EHD4 EI24 EIF2AK1 EIF2AK3 EIF2B4 EIF3F EIF4A2 EIF4EBP1 EIF5 EIF6 ELAVL1 ELMO2 ELOVL6 EMC6 EMC8 EML3 ENDOG ENTPD1 ENTPD3 ENTREP2 EOGT EP300 EPB41L2 EPHB2 EPRS1 EPS15 EPS8 EPS8L1 ERAP1 ERAP2 ERBB3 ERBB4 ERBIN ERF ERMAP ERN1 ERO1A ESD ESPL1 ESRP1 ETFB ETV3 EVL EXOC1 EXOC2 EXOC5 EXOSC8 EXOSC9 EZH2 FADS1 FAIM FAM111A FAM13A FAM163A FAM20B FAM216A FAM3C FAM53C FANCE FAP FAR2 FARP1 FARSA FAS FAT1 FBL FBXL15 FBXO2 FBXO41 FBXO9 FCGR2B FCGR2C FCRL2 FDX1 FEM1B FEN1 FERRY3 FEZ2 FGD6 FGF12 FGFBP1 FGFR4 FGGY FH FHIT FHOD3 FIG4 FKBP10 FKBP14 FKBP2 FKBP3 FKTN FLCN FLNB FLNC FLRT1 FLT4 FMNL1 FNBP1L FOSL1 FOXC1 FOXE1 FOXF1 FOXG1 FOXJ3 FOXO4 FOXRED2 FRAT1 FRMPD4 FRS3 FRY FTSJ3 FUT1 FUT8 FXR2 FXYD7 FZD2 FZD3 FZD7 G6PD GAA GAB1 GAB2 GABARAPL2 GABPB1 GABRA4 GABRB1 GABRD GABRG3 GAD2 GADD45A GADD45B GAL3ST1 GAL3ST4 GALNS GALNT10 GALNT11 GALNT12 GAN GAPVD1 GAR1 GARRE1 GAS6 GATD3 GBE1 GBP2 GCKR GCLC GCNT1 GDPD5 GET1 GFER GFOD1 GFPT1 GFPT2 GFUS GGA2 GGNBP2 GHR GID8 GINS2 GINS4 GLB1 GLI2 GLIPR1 GLOD4 GLRX GLRX3 GLRX5 GLT8D1 GMDS GNA15 GNAI1 GNAO1 GNAS GNB1L GNB5 GNG13 GNG3 GNG7 GNL2 GOLT1B GPATCH2L GPATCH8 GPC1 GPER1 GPLD1 GPNMB GPR107 GPR161 GPR176 GPR183 GPR37L1 GPR63 GPX3 GRB10 GRHPR GRIA1 GRIA2 GRIA4 GRIN1 GRIN2C GRM5 GRPEL1 GRSF1 GRTP1 GRWD1 GSDMB GSDMD GSTM4 GSTZ1 GTF2H5 GTF3A GTF3C1 GTF3C5 GTPBP2 GUF1 GUK1 H1-2 H2AC6 H2AZ2 H2BC12 H2BC21 H2BC5 HADH HAPLN2 HAUS3 HBB HCCS HDAC2 HDAC5 HDAC6 HDAC7 HDGFL3 HEATR3 HEATR6 HEBP1 HEBP2 HEMK1 HEMK2 HERC6 HGF HIF3A HIGD1B HINFP HIRA HIRIP3 HK1 HK3 HLA-DMA HLA-DRA HLCS HMGA1 HMGA2 HMGCR HMGXB3 HMOX1 HNRNPA2B1 HNRNPA3 HNRNPD HNRNPF HNRNPR HOMER2 HOOK1 HOOK2 HOPX HOXA10 HOXA3 HOXA6 HOXC6 HOXD10 HOXD9 HPCA HPF1 HPGDS HPSE2 HRC HS2ST1 HS3ST2 HSD17B10 HSD17B2 HSD17B7 HSF4 HSPA13 HSPA1A HSPA4 HSPA6 HSPB3 HSPB8 HSPBAP1 HSPD1 HSPG2 HTRA1 HYOU1 IARS1 ICAM1 ICAM3 ICAM5 ICMT ID2 ID3 IDI1 IDUA IER3 IER5 IFI35 IFI44L IFIH1 IFIT1 IFIT3 IFITM1 IFNAR1 IFRD2 IFT140 IFT38 IGBP1 IGF2BP2 IGF2R IGFBP3 IGFBP4 IGHMBP2 IKBKB IKBKE IKZF1 IKZF5 IL10RA IL13RA1 IL15RA IL1B IL27RA IL33 ILF3 ILRUN IMMT IMP4 IMPA1 IMPA2 IMPDH1 IMPDH2 INA ING1 INHBA INPP1 INPP4B INPP5D INPPL1 INSIG1 INSM1 INTS12 INTS15 INTS3 IPO5 IQSEC2 IQSEC3 IRX4 IRX5 ISYNA1 ITCH ITGA1 ITGA3 ITGA7 ITGA8 ITGAM ITGB1BP1 ITGB2 ITGB3 ITGB5 ITPKC JADE2 JARID2 JMJD6 JOSD1 JPT1 KAT6B KATNB1 KBTBD2 KCNA1 KCNAB1 KCNAB3 KCNC4 KCNIP2 KCNJ10 KCNJ3 KCNJ9 KCNK10 KCNK15 KCNK2 KCNMB1 KCNMB4 KCNN3 KCTD15 KCTD5 KCTD9 KDELR2 KDM4C KDM5A KDM5B KDM6A KDM6B KDM7A KDR KDSR KHDC4 KHDRBS2 KHDRBS3 KIAA0753 KIF14 KIF15 KIF17 KIF20A KIF20B KIF21B KIF23 KIF2A KIF2C KIF3C KIF5B KIF5C KIFC1 KIT KITLG KLF11 KLF3 KLF6 KLHDC2 KLHL18 KLHL21 KLHL26 KLHL3 KLHL9 KLRG1 KMO KPNA4 KPNB1 KRT14 KRT75 KRT9 KYNU LAMA3 LAMA4 LAMB1 LAMB2 LAMB4 LAMC2 LARP1 LARP4 LAX1 LBR LCK LCN2 LDAF1 LDAH LDB1 LDLR LEMD3 LEPROT LFNG LGMN LIF LIMK2 LIN7B LIPA LMO4 LONRF3 LOXL1 LPGAT1 LPL LRIG2 LRP1 LRP10 LRP2 LRRFIP2 LSM3 LSM4 LSM6 LSP1 LSR LSS LTBP1 LTF LUC7L3 LY6G5C LY6G6C LYN LYZ M6PR MADD MAFB MAGED1 MAGI2 MAGOH MAK MAL MAMLD1 MAN2B1 MAN2B2 MAN2C1 MANEA MAP1A MAP1LC3B MAP2K3 MAP2K5 MAP2K7 MAP3K10 MAP3K11 MAP3K12 MAP3K4 MAP3K8 MAP3K9 MAP6D1 MAPKAPK5 MAPRE2 MARF1 MARK2 MARK4 MAST1 MAST2 MATCAP2 MAU2 MBD1 MBOAT2 MBOAT7 MBTD1 MCM6 MCOLN1 MCUR1 MDH2 ME1 ME2 MEAK7 MECP2 MED12 MED16 MED22 MED25 MED6 MED8 MELK MEN1 MEST METTL16 METTL17 METTL8 MEX3D MGST2 MICAL2 MICALL1 MICB MIEF1 MIER2 MINDY1 MINDY2 MINPP1 MLH3 MLLT11 MLX MLYCD MMACHC MMP1 MMP17 MMP2 MMP27 MMP28 MOB3B MOCS1 MOCS3 MOG MOK MON1B MOSPD1 MPC1 MPZL1 MRNIP MROH7 MRPL11 MRPL15 MRPL17 MRPL19 MRPL23 MRPL3 MRPL40 MRPL42 MRPL49 MRPS16 MRPS2 MRPS30 MRPS31 MRPS33 MRPS35 MRPS7 MS4A1 MSMO1 MSRA MSRB2 MST1 MTF2 MTFR1 MTG1 MTHFD2 MTO1 MTRF1 MTSS2 MTUS2 MVD MVP MXRA5 MYB MYBL2 MYC MYCBP MYCBP2 MYCT1 MYH11 MYO15B MYO16 MYO1B MYO1D MYO9B MYOZ2 MYRF MYRIP N4BP1 NAAA NAB2 NADSYN1 NAE1 NAGA NAGK NAP1L2 NAP1L4 NASP NBR1 NCAPG2 NCAPH NCK1 NCOA3 NCOA4 NCOR2 NDUFB1 NDUFS1 NDUFV1 NECAP1 NEDD4L NEK11 NEK2 NEK9 NELFA NEMP1 NES NEU1 NEU3 NEURL1 NEUROD2 NFATC2IP NFATC4 NFIX NFKB2 NFKBIB NFKBIE NFKBIL1 NHERF2 NHLH2 NHP2 NINJ1 NIPA2 NIPAL2 NIPSNAP1 NISCH NKRF NKX3-1 NLRX1 NMD3 NME7 NMRK1 NMT1 NNAT NNT NOTCH1 NOTCH4 NOVA2 NPC1 NPC2 NPIPA1 NPM1 NPM3 NPR3 NR1H2 NR2C2 NR2F2 NR3C1 NR3C2 NRAS NRDC NRG2 NRL NRP1 NSD2 NSG2 NTSR2 NUCB1 NUCKS1 NUDCD3 NUDT9 NUMA1 NUP153 NUP37 NUP43 NUP62 NUP85 NUP88 NUPR1 NVL NXF1 OCRL OGA OGFOD1 OGFOD3 OIP5 OLA1 OR10H3 ORAI3 ORC1 OVOL2 OXCT1 P2RX7 P4HA1 P4HA2 PACRG PACS2 PACSIN3 PAFAH1B3 PAFAH2 PAK1 PAK6 PALM PANK2 PAX8 PAXBP1 PBK PBX3 PCBP4 PCDH7 PCDH8 PCDHB6 PCDHGA3 PCGF1 PCGF2 PCIF1 PCNT PCNX1 PCSK1N PCSK6 PCYT1A PCYT1B PDCD2 PDE4DIP PDE9A PDGFA PDHX PDIA2 PDIA5 PDLIM3 PDZD8 PEBP1 PECR PELO PEX11A PEX11B PFDN4 PFKFB3 PFKFB4 PGLYRP4 PGM1 PGP PGPEP1 PHB1 PHF21A PHF24 PHGDH PHIP PHKA1 PHKB PHLDA3 PHTF1 PI4K2A PIDD1 PIGR PIK3C2A PIK3CA PIK3IP1 PIK3R3 PILRA PIP4K2B PIP5K1C PITPNM1 PJA2 PLA2G15 PLA2G7 PLAT PLAUR PLCB3 PLCL1 PLEK PLEKHA2 PLEKHB2 PLEKHJ1 PLK1 PLPP3 PLS1 PLSCR3 PLXNB3 PMPCA PNKP PNP PNPO PNRC1 POF1B POGK POLA1 POLDIP2 POLE2 POLG2 POLR2C POLR2G POLR3D POLRMT PON2 POP5 PPA2 PPARD PPARG PPARGC1A PPBP PPCS PPFIA3 PPFIBP1 PPIC PPL PPM1D PPOX PPP1CC PPP1R10 PPP1R12A PPP1R13B PPP1R14B PPP1R15A PPP1R17 PPP1R37 PPP1R8 PPP2R2A PPP2R5A PPP2R5B PPP3CA PPP3CB PPP4R1 PPT1 PRAF2 PRAMEF10 PRC1 PRCP PRDM1 PRDM10 PRDM2 PRDX1 PRELID3A PREPL PRKAA2 PRKACB PRKAG2 PRKCD PRKCQ PRKD3 PRKRA PRKX PRMT1 PRMT5 PROS1 PRPF19 PRPS1 PRR15L PRR7 PRSS16 PRSS23 PRSS3 PRUNE1 PSAT1 PSD4 PSEN1 PSMA1 PSMA3 PSMA6 PSMB4 PSMB8 PSMC4 PSMD10 PSMD2 PSMD8 PSME1 PSME3 PSME3IP1 PSMG1 PSRC1 PTCD3 PTCH2 PTDSS1 PTGER3 PTGES3 PTGS1 PTGS2 PTK2B PTK7 PTMS PTP4A2 PTPN1 PTPN4 PTPN6 PTPN7 PTPRH PTPRN PTPRO PTTG1 PUM1 PUM2 PUM3 PUS7 PWP2 PXMP2 PYGL QDPR QRICH1 R3HCC1L R3HDM2 RAB11FIP2 RAB11FIP5 RAB14 RAB22A RAB27A RAB31 RAB32 RAB3GAP1 RAB3GAP2 RAB4A RABAC1 RACGAP1 RAD17 RAD51 RAD51C RAD54L RAD9A RALA RALY RAMP3 RANBP10 RANBP3 RANBP6 RANGAP1 RAP1GAP RAP1GDS1 RAPGEF4 RAPGEF5 RAPSN RARA RARRES1 RASGRF1 RASSF1 RB1 RBBP4 RBBP7 RBKS RBM10 RBM14 RBM15 RBM15B RBM28 RBM41 RBM6 RBM8A RCAN1 RCBTB2 RCC1 RCN2 RDH11 REL RELB RENBP REV1 RFC2 RFC5 RFNG RFPL2 RFX3 RFXAP RGS13 RGS17 RGS2 RGS20 RHBDD3 RHBDF1 RHBDF2 RHBG RHOA RIBC2 RIC3 RIN1 RIN3 RIOK2 RIOX2 RIPK1 RLF RMDN3 RNASEH2A RNF103 RNF122 RNF125 RNF13 RNF130 RNF25 RNF8 RNMT ROBO4 ROCK2 ROM1 ROR1 RP2 RPA1 RPA3 RPF1 RPIA RPL10 RPL18 RPL19 RPL26L1 RPL27 RPL34 RPL35A RPL39L RPL6 RPN2 RPP30 RPP38 RPRD1A RPS27 RPS27A RPS6KA6 RPSA RPUSD2 RRAGD RRAS RRM1 RRP15 RRP1B RRP7A RRP8 RRS1 RSF1 RSRC1 RSRC2 RSU1 RTF1 RTL8A RTRAF RUNDC3A RUSC2 RUVBL1 RUVBL2 RWDD2A RXYLT1 S100A10 S100A8 S100P S1PR1 SACM1L SACS SAFB SALL1 SAMD4B SAR1A SAR1B SATB1 SCAF8 SCAMP4 SCAMP5 SCARA3 SCARB1 SCCPDH SCN4A SCNN1D SCP2 SCUBE2 SCYL3 SDC3 SDHB SEC13 SEC23A SEC23IP SEC24D SELE SELENOT SELL SEMA4D SEMA4F SERF2 SERGEF SERINC1 SERINC3 SERPINA1 SERPINB4 SERPINB6 SERPINH1 SESN1 SETD3 SEZ6L2 SF3A3 SFN SFRP5 SFXN1 SGCA SGCB SGCD SGCG SGPL1 SH2B2 SH3BGRL SH3GL2 SHB SHC1 SHCBP1 SHFL SHMT2 SIAH1 SIDT2 SIGMAR1 SIL1 SIRT4 SKA1 SKIC8 SKP2 SLC11A1 SLC11A2 SLC12A4 SLC12A8 SLC15A1 SLC15A3 SLC16A10 SLC19A2 SLC1A4 SLC22A5 SLC25A11 SLC25A13 SLC25A23 SLC25A36 SLC25A4 SLC27A2 SLC28A3 SLC2A11 SLC2A5 SLC2A6 SLC35A3 SLC35B1 SLC35C1 SLC35E1 SLC36A1 SLC37A4 SLC3A2 SLC41A3 SLC43A1 SLC43A3 SLC4A3 SLC5A1 SLC67A1 SLC6A1 SLC6A9 SLC7A10 SLC7A4 SLC8A2 SLC8B1 SLC9A8 SLCO1C1 SLIRP SMAD1 SMAD2 SMAD3 SMAD9 SMAGP SMARCA4 SMARCD2 SMC3 SMC4 SMIM7 SMNDC1 SMO SMS SNAI2 SNAP25 SNAPC3 SNAPC5 SNCAIP SNF8 SNRNP27 SNRPD1 SNRPF SNUPN SNX11 SNX13 SNX19 SNX6 SOCS2 SOD1 SORBS2 SORBS3 SORD SOS1 SOX2 SOX3 SOX4 SP110 SP2 SPAG4 SPAG5 SPAG7 SPAG9 SPATA2 SPATA20 SPATS2L SPDL1 SPN SPOCK3 SPON1 SPOP SPP1 SPSB1 SPSB3 SPTBN4 SPTLC2 SQOR SRC SREBF1 SRF SRGAP3 SRM SRP14 SRPRB SRPX SRSF6 SRSF7 SS18L2 SSBP2 SSX7 ST3GAL5 ST6GALNAC2 ST7 ST8SIA4 STAP1 STAP2 STAR STARD5 STAT2 STAT5B STIMATE STK10 STK11 STK3 STK38L STMN1 STMN4 STN1 STON1 STX16 STX4 STX6 STXBP1 SUB1 SUCLG2 SUCO SULT1A2 SUMO1 SUMO3 SUN1 SUPT16H SUPT3H SUSD5 SUV39H1 SV2B SYF2 SYK SYNCRIP SYNE2 SYNGR3 SYNJ2 TACC3 TACO1 TAF1 TAF10 TAF1C TAF5 TAPBPL TASL TASOR TATDN2 TAX1BP1 TBC1D13 TBC1D19 TBC1D31 TBC1D4 TBC1D8B TBCB TBCC TBCCD1 TBP TBPL1 TBX19 TBX2 TBX6 TBXA2R TCAF1 TCEA2 TCF3 TCFL5 TCIRG1 TCN2 TCP1 TDP1 TEF TERF2IP TERT TESK2 TEX30 TFIP11 TGFBR2 THAP7 THBS2 THBS3 THBS4 TIAM1 TIE1 TIMELESS TIMM10 TIMM17A TIMM9 TIMP2 TIMP4 TIPARP TIPIN TLK2 TLR3 TLR4 TLR5 TLR6 TM2D1 TM6SF1 TM9SF2 TMBIM1 TMBIM6 TMCC1 TMCC2 TMEM106C TMEM109 TMEM11 TMEM121 TMEM135 TMEM140 TMEM204 TMEM230 TMEM248 TMEM254 TMEM268 TMEM35A TMEM39A TMEM50A TMEM50B TMEM59 TMEM8B TMEM97 TMLHE TMPO TMPRSS4 TNC TNFAIP1 TNFAIP3 TNFRSF10D TNFSF10 TNFSF13 TNK1 TNS1 TNS3 TOGARAM1 TOM1L1 TOMM34 TOP2A TOPBP1 TP53 TP53AIP1 TPBG TPP2 TPRKB TPX2 TRA2B TRABD TRADD TRAF5 TRAK2 TRAM1 TRANK1 TRAP1 TRAPPC13 TRAPPC6A TRAPPC9 TRIAP1 TRIB1 TRIM23 TRIM36 TRIM45 TRIM46 TRIP11 TRIP13 TRMT1 TRMT112 TRO TRPV4 TSC22D1 TSC22D3 TSC22D4 TSEN2 TSG101 TSGA10 TSKS TSKU TSN TSNAX TSNAXIP1 TSPAN6 TSPAN7 TSPAN8 TSPYL1 TSPYL5 TSSC4 TTBK2 TTC13 TTC17 TTC31 TTLL1 TTLL7 TTPAL TTYH1 TUBB TUBGCP2 TUSC2 TUT1 TWF2 TXLNA TXNRD1 TXNRD3 TYROBP U2AF2 UAP1 UAP1L1 UBA3 UBAC1 UBE2A UBE2D4 UBE2J1 UBE2L6 UBE2M UBE2Q1 UBE2S UBE2W UBE2Z UBE4B UBL4A UBQLN2 UBR2 UBXN4 UCHL5 UCK2 UFD1 UGT8 ULK1 UNC13A UNC50 UPP1 UQCR10 UQCRFS1 USF2 USP1 USP12 USP15 USP18 USP22 USP39 USP6NL USP7 USP8 UTP25 UTP3 VAMP4 VAMP8 VAPB VAV3 VDAC1 VGLL4 VIPAS39 VOPP1 VPS11 VPS33A VPS41 VPS72 VPS8 VSTM4 WAC WARS1 WASHC3 WASHC4 WBP1L WBP4 WDR1 WDR19 WDR3 WDR33 WDR43 WDR45 WDR7 WDR74 WDTC1 WFDC1 WHR1 WIF1 WIPI1 WNT6 WNT7A WWTR1 XBP1 XK XPC XPNPEP1 XPO7 XPOT XRCC5 YAP1 YARS1 YIPF3 YPEL5 YRDC YTHDC1 YTHDF1 ZBED1 ZBTB22 ZBTB35 ZBTB39 ZC2HC1A ZC3H12A ZCCHC4 ZDHHC13 ZDHHC17 ZER1 ZFAND6 ZFHX3 ZFP36 ZFP37 ZFPM2 ZMIZ1 ZNF106 ZNF117 ZNF124 ZNF136 ZNF142 ZNF154 ZNF174 ZNF180 ZNF197 ZNF215 ZNF217 ZNF222 ZNF235 ZNF24 ZNF263 ZNF274 ZNF280D ZNF318 ZNF331 ZNF33B ZNF34 ZNF350 ZNF395 ZNF415 ZNF44 ZNF468 ZNF562 ZNF574 ZNF576 ZNF580 ZNF589 ZNF593 ZNF614 ZNF623 ZNF638 ZNF646 ZNF668 ZNF669 ZNF671 ZNF688 ZNF696 ZNF710 ZNF711 ZNF74 ZNF75D ZNF76 ZNF770 ZNF821 ZNF862 ZNHIT1 ZPR1 ZSCAN16 ZWILCH

Column: Table1.XLSX-target_module_up_symbol-Unnamed_246
Caption: Click here for additional data file
Genes (2177): AAGAB AAK1 AAMDC AARS1 ABCB6 ABCC5 ABCC9 ABCE1 ABHD4 ABHD6 ACAA1 ACACA ACBD4 ACE ACKR3 ACLY ACOT13 ACOT7 ACOT9 ACVR1 ACVRL1 ADAM10 ADAM30 ADAM8 ADAM9 ADAMTS8 ADAMTS9 ADAMTSL2 ADAP2 ADAT1 ADCY2 ADGRB1 ADGRE5 ADGRG1 ADGRG6 ADISSP ADO ADTRP AFDN AFF1 AFG3L2 AGA AGFG1 AGK AGL AGO4 AGR2 AGT AIDA AIFM1 AIMP1 AK1 AKAP7 AKAP8L AKR7A2 ALDH1B1 ALDH1L1 ALDH3B1 ALDH3B2 ALDOA ALDOC ALG6 ALG8 ALKBH4 ALMS1 ALOXE3 ALPL AMBRA1 AMD1 AMDHD2 AMPH ANAPC2 ANAPC5 ANGPTL2 ANGPTL4 ANKH ANKLE2 ANKRD10 ANKRD12 ANKRD17 ANKRD36 ANKRD46 ANO10 ANXA5 ANXA7 AOC2 AOX1 AP1AR AP1B1 AP1G1 AP3D1 AP5Z1 APBB2 APBB3 APEH APOBR APOL1 APOOL APPBP2 APPL2 AQP1 AQP3 AQP7 AQR ARC ARF4 ARF5 ARFGEF2 ARHGAP1 ARHGAP19 ARHGEF10L ARHGEF15 ARHGEF2 ARHGEF4 ARID4A ARID5B ARIH2 ARK2N ARL2 ARL4C ARL5A ARL6IP1 ARMC8 ARMC9 ARMCX4 ARMCX6 ARMH3 ARPC1B ARPC5 ARRB2 ARSA ARSB ARSD ASF1B ASNS ASPM ASTN1 ATAD2 ATF3 ATF4 ATF7IP ATG13 ATG4A ATG4B ATP1A3 ATP1B1 ATP2B2 ATP2C1 ATP2C2 ATP5F1A ATP5MC1 ATP5MC3 ATP5MJ ATP5PO ATP6V0E1 ATP6V1C1 ATP6V1E1 ATP7A AURKA AVEN AXIN1 B3GALT4 B4GALT3 B4GALT4 B4GAT1 BACE2 BAG1 BAG3 BAHD1 BANF1 BAX BAZ1A BBS9 BCAM BCAN BCKDHB BCL10 BCL7B BCL9 BCLAF1 BEAN1 BEND5 BET1L BHLHE40 BICRA BIRC5 BLCAP BLMH BLTP2 BLVRA BLVRB BMP4 BMP5 BMS1 BMX BNC1 BNIP3L BPNT2 BRCA1 BST2 BTBD1 BTG2 BTN2A1 BTN3A2 BUB1 BUB1B BZW1 C1GALT1C1 C1QTNF1 C1S C1orf159 C1orf174 C2CD2 C2CD2L C2CD3 C3AR1 C5 CA11 CA12 CA5B CA8 CAB39L CACFD1 CACNA1H CACNA1I CADM1 CALCOCO1 CALML4 CALR CALY CAMK1G CAMLG CANT1 CAP2 CAPRIN1 CAPZA1 CAPZB CARD14 CARS1 CARS2 CASC3 CASD1 CASP10 CASP2 CASP5 CASP7 CASS4 CBFB CBLB CBLC CBX5 CBX7 CC2D1A CCDC106 CCDC134 CCDC177 CCDC57 CCDC59 CCDC68 CCDC92 CCDC93 CCIN CCL11 CCL2 CCL20 CCL4 CCNA1 CCNA2 CCNB1 CCND1 CCND3 CCNF CCNH CCP110 CCPG1 CCR4 CCRL2 CCT4 CCT6A CCT7 CD164 CD1C CD1E CD209 CD22 CD226 CD300A CD33 CDC123 CDC16 CDC23 CDC25A CDC25B CDC45 CDCA3 CDCA4 CDCP1 CDH1 CDH2 CDIP1 CDK1 CDK18 CDK19 CDK2 CDK20 CDK2AP2 CDK4 CDK6 CDK7 CDKL2 CDKL3 CDKN2AIP CDKN2C CDKN3 CDS2 CEBPA CEBPD CEBPZ CELSR3 CEMIP2 CENPB CENPQ CEP104 CEP164 CEP170B CEP295 CERK CERS4 CES1 CFAP20 CFAP69 CGRRF1 CHCHD2 CHEK2 CHERP CHFR CHKB CHMP1A CHMP1B CHMP6 CHN1 CHP1 CHPF CHPF2 CHPT1 CHST1 CIAO3 CIAPIN1 CIITA CIRBP CKS2 CLBA1 CLCA4 CLCN5 CLCN7 CLDN18 CLEC10A CLEC16A CLEC1A CLIC2 CLINT1 CLIP3 CLIP4 CLN8 CLPX CLSTN1 CLSTN3 CLU CMTM6 CNGA1 CNNM1 CNNM2 CNNM4 CNP CNPY2 CNPY3 CNTLN CNTNAP2 COA1 COA3 COASY COL8A2 COL9A1 COL9A2 COMMD4 COPA COPS5 COQ3 COQ4 CORO2A CORT COX10 COX15 COX16 COX7A2L CPA3 CPEB1 CPLANE1 CPNE7 CPQ CPSF4 CPVL CRB1 CREB5 CREG1 CRELD1 CRELD2 CRIP1 CRISPLD2 CRTAP CRTC3 CRYL1 CRYZL1 CSDC2 CSE1L CSF1 CSF2RA CSGALNACT1 CSGALNACT2 CSNK1D CSNK1E CSNK1G2 CSPP1 CSRNP2 CSRNP3 CST3 CST6 CSTB CTC1 CTLA4 CTNNAL1 CTNS CTRL CTSF CTSK CTSL CUEDC2 CUL4A CUL4B CUL9 CWH43 CXCL5 CXCR4 CYB561 CYB5R1 CYP2D6 CYP2R1 CYP46A1 CYP4B1 CYP7B1 CYTH1 DAB2 DAG1 DAGLA DALRD3 DAPK1 DARS1 DARS2 DAXX DBF4 DCLK2 DCPS DCTD DCXR DDB2 DDIT3 DDOST DDRGK1 DDX10 DDX39A DDX42 DECR1 DENND2A DENND2D DENND4A DENND5A DEPP1 DEPTOR DET1 DFFB DGKA DGKQ DHDDS DHRS7 DHX15 DHX16 DHX29 DHX34 DHX8 DIPK2B DKC1 DLGAP5 DMAC2L DNAH6 DNAJB2 DNAJC11 DNAJC16 DNAJC17 DNAJC9 DNASE1L3 DNASE2 DNM1 DNMBP DNTTIP2 DOCK5 DOCK9 DOK3 DPP4 DPP6 DPY19L1 DROSHA DSC1 DSCC1 DSTYK DTL DTX2 DUS1L DUSP1 DUSP14 DUSP4 DYNC1LI2 DYNLL1 DYNLT3 DYRK1A DYRK1B DYRK3 E2F2 E2F8 E4F1 EBAG9 EBNA1BP2 ECD ECHDC2 ECI1 EDA EDEM1 EEA1 EED EEF1AKMT3 EEIG1 EFCAB11 EFCAB14 EFHC1 EFL1 EFNA3 EFNB1 EFR3B EFS EGF EGFR EGR3 EHBP1L1 EIF2AK1 EIF2AK3 EIF2B2 EIF2B4 EIF4A3 EIF4B EIF4EBP1 EIF5A2 ELAVL1 ELOA ELOVL2 ELOVL6 EMC1 EMC8 EMILIN1 EML1 EML2 EMP3 EN1 ENDOG ENTPD1 ENTR1 ENTREP2 EOLA2 EPAS1 EPB41L2 EPB41L3 EPHB4 EPM2A EPN3 EPS15L1 ERAP2 ERCC2 ERGIC3 ERMAP ERN1 ERO1A ESM1 ESPL1 ETF1 ETFB EVL EXOC1 EXPH5 EYA3 EYA4 EZH1 EZH2 F3 FAAH FABP3 FADD FADS1 FADS2 FAIM FAM107A FAM110D FAM114A1 FAM20B FAM216A FAM234B FAM3C FAS FASTKD1 FAT1 FBXL18 FBXL6 FBXO11 FBXO2 FBXO3 FCN1 FCN3 FDXR FEZ2 FGF12 FGF5 FGFR4 FGR FH FHL2 FICD FKBP14 FKBP5 FKRP FKTN FLCN FLG FLT3LG FLVCR2 FMO5 FNBP4 FOSL1 FOXE1 FOXJ3 FOXN2 FOXN3 FOXO3 FOXO4 FOXRED2 FPR3 FRAT1 FRMPD1 FRMPD4 FRS2 FRY FRYL FSD1 FST FTO FTSJ1 FUBP3 FUT8 FYCO1 FZD1 FZD7 G3BP1 GABBR2 GABPB1 GABRA1 GABRA4 GABRD GABRG2 GAD2 GADD45A GADD45B GAL3ST4 GALNT7 GAN GAR1 GARRE1 GAS6 GASK1B GATA2 GATD3 GBP2 GBX2 GCC2 GCDH GCHFR GCK GCKR GCNT1 GDAP1 GDF10 GDI1 GDPD5 GFER GFOD1 GFPT1 GFUS GHR GID4 GIPC1 GJA5 GJB3 GJC1 GJC2 GLB1 GLI2 GLRX GLRX3 GLUL GMDS GMNN GMPPA GNA11 GNA15 GNAI1 GNB5 GNG3 GNL3 GNL3L GNPAT GOLGA1 GOLT1B GPATCH2L GPATCH8 GPC1 GPER1 GPKOW GPLD1 GPN1 GPN3 GPNMB GPR176 GPR183 GPR37L1 GPR39 GPR4 GPX7 GRAMD2B GRAP2 GRB10 GRIK1 GRIK4 GRIN1 GRK5 GRM5 GRN GRWD1 GSK3B GSPT1 GSS GSTK1 GSTM4 GSTZ1 GTF2A2 GTPBP2 GTSE1 GUK1 GULP1 GYG2 GYS1 H1-2 H2AC6 H2BC12 H2BC21 H2BC5 HAAO HABP4 HAND2 HAPLN2 HAUS4 HAX1 HBB HBEGF HBP1 HBQ1 HCCS HCFC1R1 HCK HCN2 HDAC1 HDAC2 HDAC6 HDLBP HECTD3 HEPH HERC6 HERPUD1 HES1 HES2 HEXA HEXB HIC1 HIF3A HIGD1B HIRA HK2 HK3 HLA-B HLA-DMA HLA-DPA1 HLA-DQA1 HLA-DQB2 HLA-DRA HMG20B HMGCS1 HMGN5 HMGXB3 HMMR HMOX1 HNRNPA2B1 HNRNPF HOOK2 HOXA5 HOXA6 HOXB5 HOXB9 HOXC13 HOXC6 HOXC8 HOXD3 HP HPCA HPS1 HRAS HRH1 HS2ST1 HS6ST1 HSBP1 HSD17B12 HSD17B2 HSD17B7 HSF1 HSPA4 HSPA6 HSPB1 HSPB3 HSPH1 HTATIP2 HTR1E HUS1 IBTK ICAM1 ICAM3 ICAM5 ICMT ID2 ID4 IDE IDI1 IER3 IFI44 IFIH1 IFIT1 IFIT5 IFNAR1 IFRD1 IFT20 IFT22 IGF1R IGF2R IGHMBP2 IGSF9B IKBKB IKBKE IKZF1 IKZF2 IKZF5 IL10RB IL13RA1 IL13RA2 IL17B IL1B IL4R IMMT IMP4 IMPDH2 INPP4A INPP4B INPP5B INPP5K INSIG1 INSM1 INSR INTS3 IQSEC2 IQSEC3 IRAK3 IRAK4 IRX5 ITGA8 ITGAE ITGAV ITGAX ITGB1BP2 ITGB2 ITGB4 ITIH3 ITPKB ITSN2 IZUMO4 JADE1 JADE2 JAM2 JARID2 JCHAIN JMJD4 JPH2 JUNB KAT6B KAT7 KATNIP KCNA1 KCNC4 KCNIP2 KCNJ6 KCNMB4 KCNN3 KCNQ2 KCNV1 KCTD5 KDELR2 KDELR3 KDM3A KDM4B KDM5A KDM5B KDSR KEAP1 KHDC4 KHSRP KIAA0319L KIAA0753 KIAA1549L KIF14 KIF18B KIF20A KIF2A KIF2C KIF5A KIF5C KIFAP3 KIT KLF10 KLF4 KLHDC2 KLHDC8A KLHL21 KLHL26 KLHL9 KLK1 KNOP1 KPNA6 KRI1 KRT10 LAD1 LAGE3 LAMB2 LAMP1 LAMTOR2 LAPTM5 LARP1 LARP4 LARP6 LAX1 LCOR LEMD3 LETMD1 LGALS8 LGALS9 LGMN LHX2 LIG1 LILRA4 LIN37 LIN7C LINS1 LIPA LITAF LMBRD1 LMF1 LMO1 LMO7 LMOD1 LMTK2 LNPEP LOXL1 LPGAT1 LPIN1 LPL LRCH3 LRFN3 LRIF1 LRP10 LRP12 LRP2BP LRP4 LRPAP1 LRRC20 LRRC32 LSM3 LSM4 LSM6 LSR LTBP1 LTBP4 LTBR LTF LY6E LY6H LY96 LYN LYRM4 LYST MACROD1 MAD2L1 MAD2L1BP MAFG MAG MAGED2 MAK16 MAL MAMLD1 MAN1A1 MAN2A1 MAN2B1 MAN2C1 MANF MANSC1 MAP1A MAP1B MAP1LC3B MAP2K2 MAP2K4 MAP2K5 MAP3K10 MAP3K3 MAP3K4 MAP4K4 MAP7 MAPK1 MAPK1IP1L MAPKAPK2 MAPKAPK3 MAPRE3 MARCKSL1 MARK2 MARK3 MAST2 MAST3 MAT2B MATN1 MAU2 MBNL1 MBNL2 MBTPS1 MCM3 MCM4 MCOLN1 MCUR1 ME2 MECP2 MED22 MED6 MED9 MEF2C MELK METAP1 METTL3 MFAP5 MFGE8 MGAT1 MICAL3 MICALL1 MID2 MINDY1 MINPP1 MITF MKI67 MLEC MLLT11 MLLT3 MLPH MLX MLYCD MMACHC MMP1 MMP12 MMP17 MOB1A MOB3B MOBP MOCS1 MOK MORC3 MOSPD1 MPP2 MPPED2 MPST MPZL1 MPZL2 MRM2 MROH7 MRPL19 MRPL23 MRPL24 MRPL3 MRPL35 MRPL46 MRPS30 MRPS31 MRPS33 MRPS35 MRS2 MRTO4 MS4A4A MSH6 MSRA MTAP MTDH MTERF4 MTHFD2 MTX2 MUL1 MUS81 MUTYH MVD MVK MVP MX1 MXRA5 MXRA8 MYB MYBL2 MYBPC3 MYCBP2 MYG1 MYH11 MYH7B MYL12A MYL5 MYL9 MYLIP MYLK MYLK3 MYO15B MYO5A MYO9A MYOC MYOZ3 MZF1 N4BP3 NAGK NAP1L2 NAP1L4 NARF NAT10 NAV3 NCAM1 NCAPG2 NCAPH NCBP1 NCKAP1 NCOA1 NCOA2 NCOA3 NCOR2 NCS1 NCSTN NDC1 NDST3 NDUFA6 NDUFAB1 NDUFB2 NDUFB3 NECAB2 NECTIN1 NEK4 NET1 NETO2 NEUROD2 NEUROD6 NFASC NFATC3 NFATC4 NFE2L1 NFE2L3 NFKB2 NFKBIA NFKBIB NFKBIE NFS1 NHERF1 NHLH1 NIBAN1 NID1 NIP7 NIPA2 NIPSNAP2 NIPSNAP3B NIT1 NIT2 NKRF NLGN4Y NLRX1 NME3 NME6 NME7 NNAT NNT NOAZFP NOC3L NOL11 NOL9 NOLC1 NOS3 NOTCH4 NOX4 NPC1 NPC2 NPM1 NPM3 NPR3 NR1H2 NR5A2 NRAS NRIP1 NRL NSD3 NSDHL NSUN3 NUCB2 NUCKS1 NUDT1 NUDT9 NUP153 NUP188 NUP37 NUP62 NUP85 NUP88 NXF1 NXPH4 OASL ODR4 OGDHL OGG1 OLFM1 OPA1 OPLAH OPN3 OPRL1 OPTN OR10H3 OR12D2 OR12D3 ORAI3 ORC2 ORMDL2 OSBPL2 OSER1 OSR2 OTUB2 OVOL2 OXCT1 OXLD1 OXSR1 P2RY14 P3H1 P4HA2 PABPC4 PACC1 PACSIN3 PAFAH1B1 PAFAH1B3 PAFAH2 PAICS PAK1 PAK4 PANK3 PANX1 PAOX PAQR3 PARD6A PARP1 PARP3 PATZ1 PBLD PCBD1 PCBP2 PCCB PCDH7 PCDH8 PCDHB11 PCDHB3 PCDHGC3 PCGF2 PCGF3 PCK1 PCK2 PCYOX1L PCYT1B PDCD10 PDCD6IP PDE1C PDE4DIP PDE6D PDE9A PDGFA PDHX PDIA5 PDIA6 PDK2 PDK3 PDLIM3 PDPR PDS5B PDXDC1 PDYN PDZRN3 PEA15 PECR PEX1 PEX11A PEX26 PEX5 PEX6 PFAS PFKL PGAP6 PGGHG PGM1 PGM5 PGRMC1 PHB1 PHF1 PHGDH PHKA1 PHKG2 PHLPP1 PHTF1 PI4K2A PIAS3 PIGB PIGF PIGH PIGK PIGP PIGR PIK3C3 PIK3CA PIK3CB PIK3R3 PIP4K2B PITPNC1 PITRM1 PJA1 PKMYT1 PLA2G15 PLA2G4C PLAC8 PLAU PLCB3 PLCE1 PLEKHG6 PLEKHJ1 PLEKHO1 PLEKHO2 PLK1 PLOD3 PLP1 PLS1 PLSCR1 PLXNA2 PLXNB1 PLXNB2 PMAIP1 PMF1 PMPCA PNKP PNO1 PNP PNPLA3 PNPO PNRC1 PODXL2 POFUT1 POFUT2 POGZ POLD3 POLE2 POLR3E POLR3F POP4 POP5 POU2AF1 PPARA PPARD PPAT PPBP PPCS PPID PPIH PPM1G PPP1CB PPP1CC PPP1R11 PPP1R12B PPP1R13B PPP1R15A PPP1R16B PPP1R1A PPP1R37 PPP1R3C PPP2R2A PPP4R2 PPP6R3 PPRC1 PQBP1 PRDM10 PRDM2 PRKAG1 PRKAG2 PRKAR2B PRKCD PRKCQ PRKCZ PRKX PRMT1 PRMT2IP PRMT5 PRORP PROS1 PRPF3 PRPS2 PRR15L PRR5 PRRX2 PRSS23 PRSS8 PRUNE1 PSIP1 PSMA3 PSMA4 PSMB1 PSMB3 PSMD2 PSMD6 PSMD9 PSME1 PSME3 PSME3IP1 PSMF1 PTAFR PTCD2 PTER PTGES PTK2 PTK2B PTP4A2 PTP4A3 PTPN1 PTPN12 PTPN21 PTPN22 PTPN6 PTPN9 PTPRB PTPRH PTPRN PTPRU PTTG1 PUM2 PURA PUS1 PXMP2 PYCARD PYGL PYGM QTRT1 R3HCC1 R3HCC1L R3HDM2 RAB11FIP2 RAB14 RAB27A RAB31 RAB33B RAB36 RAB3A RAB4A RAB4B RAB5IF RAD1 RAD17 RAD23B RAD51AP1 RAD52 RAD9A RAE1 RAF1 RALGDS RALGPS2 RAMP1 RAMP3 RANBP10 RANBP3 RANGAP1 RAP1A RAP1GAP RAP1GDS1 RAP2B RAPGEF3 RAPSN RARS1 RASA3 RASGRF1 RASGRP1 RASGRP2 RASSF1 RASSF7 RB1CC1 RBKS RBM14 RBM15B RBM22 RBM34 RBM41 RBM47 RBM5 RBM6 RBMS2 RCN1 RCN2 RELA RELB RERE RETREG2 RFK RGS20 RHCE RHOA RHOBTB1 RHOH RIMS1 RIMS2 RIOX2 RIPK4 RIT2 RMC1 RMDN3 RNASEH2A RNASEL RNF10 RNF103 RNF111 RNF122 RNF216 RNF220 RNF25 RNF38 RNF44 RNF7 RNMT ROCK1 ROCK2 ROR2 RORC RPA1 RPA2 RPA3 RPAP2 RPIA RPL23A RPL26L1 RPL27A RPL28 RPL29 RPL35A RPL36AL RPL39L RPLP1 RPP30 RPP38 RPRD1A RPRD2 RPS12 RPS15A RPS27L RPS6KA2 RPS9 RPUSD2 RRAGA RRAGD RREB1 RRM2 RRP12 RRP1B RRP7A RRP8 RRP9 RRS1 RSF1 RSRC2 RUSC1 RUSC2 RUVBL1 RWDD1 RXRB RXYLT1 S100B S1PR1 SAC3D1 SACS SAMD4B SAMD9 SAP18 SAP30BP SATB1 SAYSD1 SBF1 SCAF4 SCAF8 SCAPER SCARF1 SCG2 SCN1B SCN2B SCN3B SCN4A SCO2 SCP2 SCYL3 SDF2 SDF2L1 SDHB SDHC SEC11A SEC23IP SECISBP2L SEH1L SEL1L SELL SEMA3B SEMA4A SEMA4D SEMA6D SEPHS1 SEPHS2 SERINC1 SERP1 SERPINB8 SESN1 SETDB1 SETMAR SEZ6L2 SF1 SF3A2 SFN SFPQ SFRP1 SFXN1 SGCB SGMS1 SH2B1 SH3BGR SH3BP4 SH3BP5 SH3PXD2A SHOC2 SIGIRR SIGLEC7 SIGMAR1 SIK1 SINHCAF SIRT1 SIRT3 SIRT4 SKIC2 SKIC8 SKP1 SLC11A2 SLC12A4 SLC12A6 SLC12A9 SLC15A3 SLC16A2 SLC19A2 SLC1A4 SLC22A17 SLC22A5 SLC25A1 SLC25A10 SLC25A12 SLC25A13 SLC25A15 SLC25A3 SLC25A4 SLC27A2 SLC27A3 SLC28A3 SLC2A1 SLC2A3 SLC2A6 SLC30A9 SLC35A3 SLC35B1 SLC35D2 SLC35F2 SLC35F6 SLC37A4 SLC43A3 SLC44A4 SLC46A3 SLC5A6 SLC61A1 SLC67A2 SLC6A11 SLC6A12 SLC6A9 SLC7A4 SLC7A7 SLC8A2 SLC9A1 SLC9A2 SLC9A7 SLC9D1 SLCO1C1 SLCO3A1 SLIRP SLITRK2 SLITRK5 SMAD3 SMARCA2 SMARCC1 SMARCC2 SMARCD2 SMARCD3 SMARCE1 SMC2 SMC3 SMC4 SMG9 SMPDL3B SMUG1 SNAP25 SNCG SNRK SNRNP27 SNRNP70 SNRPD1 SNRPF SNUPN SNW1 SNX1 SNX11 SNX13 SNX17 SNX3 SNX5 SNX6 SOBP SOCS2 SOCS3 SORCS3 SORD SOS1 SOWAHC SOX12 SOX13 SOX9 SP110 SP140 SPACA9 SPAG4 SPAG5 SPC25 SPCS1 SPDEF SPDL1 SPEG SPG21 SPINT1 SPOCK2 SPP1 SPR SPRY1 SPRY4 SPSB3 SPTBN1 SPTBN4 SPTLC2 SQLE SQOR SQSTM1 SRP72 SRP9 SRPK3 SRPX2 SRRT SRSF10 SRSF3 SRSF6 SRSF7 SS18L2 SSBP1 SSBP2 SSH1 SSNA1 SSPN SSX7 ST3GAL5 ST6GALNAC2 ST6GALNAC4 ST7 ST8SIA3 STAMBP STAP2 STEAP1 STIMATE STK10 STK17A STK17B STK38 STMN1 STN1 STRN3 STX12 STX1A STX4 STX6 STXBP1 STXBP6 STYK1 SUCLG1 SULT1B1 SULT4A1 SUOX SUPT16H SUPT3H SUPT4H1 SUPT7L SUSD4 SUSD6 SUV39H1 SYF2 SYK SYN1 SYNC SYNCRIP SYNE2 SYNE3 SYNGR1 SYNGR3 SZT2 TAC1 TACC3 TACSTD2 TADA3 TAF11 TAF4B TAF5 TAF7 TAGLN TAGLN3 TAP1 TARBP2 TAS2R16 TASL TASOR2 TATDN2 TBC1D15 TBC1D17 TBC1D2 TBC1D31 TBC1D8 TBC1D9B TBP TBPL1 TBR1 TBX2 TBXA2R TCEAL4 TCERG1 TCF20 TCFL5 TCN2 TCTA TCTN1 TDP1 TEK TEKT2 TERF2IP TERT TESK1 TESK2 TEX14 TF TFG TGFB3 TGM1 THAP11 THAP7 THBD THEMIS2 THUMPD2 THYN1 TIAM1 TICAM1 TIMELESS TIMM13 TIMM17B TIMM22 TIMM8B TIMP2 TIMP4 TIPARP TIPIN TJAP1 TLR3 TLR4 TLR5 TLR6 TM2D1 TM7SF2 TMBIM1 TMBIM6 TMCO1 TMCO6 TMED1 TMED2 TMED3 TMEM109 TMEM11 TMEM120B TMEM127 TMEM135 TMEM144 TMEM165 TMEM183A TMEM208 TMEM222 TMEM267 TMEM33 TMEM35A TMEM39A TMEM50A TMEM53 TMEM97 TMPO TMX1 TNC TNFRSF12A TNFRSF14 TNFSF15 TNIP1 TNMD TNS3 TOB2 TOP2A TOP2B TOX TP53 TP53BP1 TP73 TPBG TPGS2 TPO TPSAB1 TPX2 TRAF4 TRAF6 TRAK2 TRAM2 TRAPPC10 TRAPPC12 TRAPPC3 TRAPPC6A TRAPPC8 TRHDE TRIB1 TRIM13 TRIM28 TRIM38 TRIM45 TRIM62 TRIP10 TRIP11 TRIP12 TRIP13 TRMT11 TRO TROAP TRPC6 TRPS1 TRPV2 TSC22D3 TSEN2 TSG101 TSHZ2 TSKU TSNAXIP1 TSPAN12 TSPAN4 TSPAN6 TSPAN8 TSPO TTBK2 TTC19 TTC3 TTK TTLL7 TTYH1 TUBB TUBG1 TUBGCP2 TUT1 TWF2 TXNDC9 TXNL4A TXNRD1 TXNRD2 TYRO3 TYROBP U2SURP UAP1L1 UBA7 UBAP2L UBE2A UBE2B UBE2G2 UBE2I UBE2K UBE2L6 UBE2N UBE3B UBE4A UBFD1 UBL3 UBQLN2 UBR7 UBXN1 UFM1 UGP2 ULK1 UMPS UNC45A UNC5B UNG UPF2 UPF3A UPK1A URB1 USP1 USP10 USP12 USP16 USP33 USP34 USP48 USP6NL USP8 UTP3 UXS1 VAMP3 VAPB VASH1 VAV1 VAV3 VCPIP1 VGF VIL1 VIP VIPR2 VNN1 VPS11 VPS13B VPS35 VPS51 VPS9D1 VSIG10 VSNL1 WASF3 WASHC3 WASHC5 WBP4 WDR11 WDR12 WDR19 WDR26 WDR3 WDR43 WDR45B WDR46 WDR6 WDR62 WDR7 WIF1 WIPF2 WNT11 WNT5A WNT6 WSCD1 XAF1 XPNPEP3 XPO1 XPO4 XPO6 XPO7 XPOT YARS1 YEATS2 YPEL1 YPEL5 YTHDC2 YTHDF1 YTHDF3 ZBED5 ZBP1 ZBTB1 ZBTB16 ZBTB22 ZBTB44 ZBTB48 ZC2HC1A ZC2HC1C ZC3H12A ZC3H13 ZDHHC17 ZER1 ZFP2 ZFP36L2 ZIC1 ZMAT3 ZMPSTE24 ZNF112 ZNF124 ZNF132 ZNF142 ZNF154 ZNF202 ZNF22 ZNF235 ZNF254 ZNF274 ZNF318 ZNF354A ZNF394 ZNF423 ZNF426 ZNF451 ZNF473 ZNF484 ZNF500 ZNF510 ZNF571 ZNF589 ZNF609 ZNF614 ZNF623 ZNF638 ZNF668 ZNF688 ZNF696 ZNF75D ZNF76 ZNF764 ZNF79 ZNHIT3 ZRSR2 ZSCAN18 ZSWIM1 ZWILCH
